Paper: PMC7109154
Gene lists read by software from the paper's tables and supplementary files (Rummagene). Names were converted to human gene symbols, whatever the organism studied; row order is not kept.

Column: 41419_2020_Article_2404.nxml--Name
Caption: Total RNA was isolated from cultured cells or kidney tissues using TRIzol (Invitrogen, #**1**)  Sequences of the primer pairs used for real-time PCRGAPDHCTR1LOXLOXL1LOXL2LOXL3LOXL4Smad2Smad3
Genes (6): LOXL3, LOX, GAPDH, LOXL4, LOXL2, LOXL1
